Paper: PMC10190933
Source: Rummagene, which extracts columns of genes from supplementary tables. Genes are given as human symbols even where the study used another organism, and not in the table's order.

Column: EXP2-2-20210081.nxml--Target_Gene
Caption: Genome editing can also be achieved by delivering Cas9 mRNA and sgRNA (Table **4**)  Delivery of Cas9 mRNA and sgRNAHBV gene, PCSK9TTRPLK‐1PCSK9PTENANGPTL3BFPmiR‐125Fahmut/mut
Genes (5): ANGPTL3, PCSK9, PTEN, RNF112, TTR

Column: EXP2-2-20210081.pdf-13-Unnamed_1
Genes (6): ANGPTL3, PCSK9, PLK1, PTEN, RNF112, TTR
